Gene lists read by software from the paper's tables and supplementary files (Rummagene). Names were converted to human gene symbols, whatever the organism studied; row order is not kept.

Genes (24): A2ML1, ACTN4, ALB, AMY1A, ANXA1, BPIFA2, CA6, CRNN, CST1, CSTB, DSC2, FABP5, GAPDH, GSN, H4C1, HBA1, HBB, HP, JCHAIN, MUC5B, PGD, PIGR, S100A9, TF
Column: mmc4.doc-0-GN
Caption: Supplementary data 4

Genes (10): A2ML1, C6orf58, CA6, CST2, DSG1, GSN, IGLL5, LYZ, S100A11, S100A8
Column: main.pdf-3-Gene

Genes (6): CA6, DSC2, FABP5, GAPDH, S100A8, S100A9
Column: main.pdf-7-Protein

Paper: PMC9549389
